Paper: PMC12870532
Gene lists read by software from the paper's tables and supplementary files (Rummagene). Names were converted to human gene symbols, whatever the organism studied; row order is not kept.

Column: 13046_2025_3630_MOESM1_ESM.docx-0-Gene_signatures
Genes (10): CCNB2, TOP2A, ASPM, ANAPC7, NUF2, NEK2, AURKA, CEP55, BUB1, BIRC5

Column: 13046_2025_3630_MOESM1_ESM.docx-0-Gene_signatures_1
Genes (83): E2F6, TIGD3, IL15, SLC27A3, SLC17A7, PLD1, GCH1, IGFBP7, NUDT6, TNNT1, EOGT, GNAT2, MYLIP, SH2D4B, NUMBL, TSPEAR, BACE1, OLFML3, ZNF438, GABRR2, TMEM236, NUGGC, CDK20, GPAM, PTPRU, GALNT13, POC1B, CCDC90B, BICD1, OVGP1, TMC4, RNF144B, SELP, SPEF2, SAMD10, DOCK5, GEMIN8, SARM1, RMDN2, TEKT2, PIH1D2, TMEM150A, EARS2, LCMT2, MAP1A, C7orf25, CRELD1, MKS1, ASAP3, ADCK2, POPDC2, TMEM53, UPRT, NOL4L, HS6ST1, MVB12B, PROM1, SCO1, ELOVL4, MRGPRE, CASP7, ANKRD49, ANO1, SLC25A21, ATRN, HSPH1, CAMKMT, MYO15B, NOXRED1, GSTK1, CTNS, DENND2D, MON1B, VDR, SUSD2, ARL5C, METTL22, PLEKHN1, HIC2, COMP, AMACR, TMEM62, WARS2

Column: 13046_2025_3630_MOESM1_ESM.docx-0-Gene_signatures_2
Genes (104): HADH, SPIB, TMED3, GGH, CD4, PSMA8, RRAGB, MAGEE1, GLUL, GNG10, IL18BP, PPM1H, HEBP1, NR1H3, PHF13, TNFAIP2, PMP22, SDC3, C1QA, GLIPR1, ZCCHC2, KLHL6, RGS2, VPREB3, MEGF9, ANXA2, BIN1, USP25, SAMD9L, SLC11A1, RCSD1, MYH14, ADAP2, EMB, GAS7, HFE, ERG, PER2, APOC2, IGSF6, TRAF5, GPR65, P2RY13, ACP5, LY86, S100A10, TIFAB, DUSP10, SERPINB10, FCGR1A, CD84, IFIT2, PDPR, NUCB2, PRKCB, CCDC170, S100A6, SMIM5, IFIH1, CD19, RNF152, CD5L, GAPT, SLC43A2, SVIP, HCK, HPGD, CPM, C19orf38, S100A4, ITPR1, MYL4, SLC44A2, CD2, LCP2, SLC12A1, ABCC3, CLEC4A, LRPAP1, TMEM119, CYB5R5, PPARG, EBF1, EVL, MYBL1, PLA2G15, TGFB1I1, BATF, AIF1, AMER1, ARMCX5, SLC25A4, STARD4, PCDHGA5, HLA-DOA, PTPRCAP, IFI44, CTSG, RAG1, PTGR1, FGR, AXL, SLC9A5, TIFA
